Paper: PMC13642130 (part 3 of 3)
Source: Rummagene, which extracts columns of genes from supplementary tables. Genes are given as human symbols even where the study used another organism, and not in the table's order.

Column: Table5.xlsx-Sheet1-Protein
Genes (956): SRSF7, ARPC1B, ANGPTL1, SYPL1, C8B, LDHA, CSTA, SRSF1, USP14, SERPINF2, KRT2, MYL6, PAK1, APOA2, FASN, PPP1R12A, AP2A1, CYB5R3, DNAJC3, ATP5F1B, EHD1, LUM, COPA, EIF4A3, KRT78, GANAB, IL1RAP, RPLP2, SAA4, BTD, VDAC2, POF1B, CHST14, ECHS1, HLA-A, VPS36, SPTBN1, GLRX, CRKL, ANXA7, CA2, TMED10, PSMC4, RAB5A, GOT2, TMOD3, FN1, ITIH1, A1BG, ACTN1, ORM1, NPNT, GRN, HSP90AA1, DHX9, RPS25, HSPD1, DYNC1H1, TARS1, UGGT1, CAPN2, CD44, QARS1, ARHGDIA, HPRT1, ITIH3, MVP, HNRNPA3, HSD17B4, C7, PPP3R1, RPL13, LAMC1, NEDD8, RPL30, NCK2, LTBP1, ATP6AP1, DSC1, SCP2, ARRDC1, ELANE, ARF6, H4C1, HSP90AB1, NAA15, CBR1, ADSL, LMAN1, EIF4A1, HAGH, PSMA6, ACO2, MTPN, CAPZA1, NUCB2, TMPO, RAB8A, CAP1, RPS10, G6PD, DNAJA2, KPNB1, PPP2R1A, RANGAP1, CDC42, FLG, C1QB, C3, NOS2, CDSN, ARHGAP1, PPA2, ECM1, NSF, RPL10A, LAP3, KRT10, BLVRB, SH3BGRL, MINPP1, AK1, TGFBR3, ZG16B, RPS4X, LDHB, NAP1L1, SNRPA1, PON1, RPL12, DEK, UXS1, PGLYRP2, CCT2, EIF4E, RPS3A, ARPC5, SH3BGRL3, ARCN1, PEA15, HNRNPA1, HSPB1, MGAT1, C1R, EEF2, LMNB1, CKAP5, ELAVL1, ANP32A, RPL17, ARPC3, HSPA8, XRCC6, SRSF3, RPS21, ARL8B, CPB2, ERAP1, CPQ, STXBP2, RSU1, TMED9, PDIA6, C8A, MACROH2A1, DBI, PAM, STOM, MGP, DARS1, DTYMK, SF3B3, DDOST, NUDC, LASP1, HLA-C, CPNE3, SEC23IP, RPL27, GPX3, PURA, PSMD9, DHX15, ADIRF, ADAM15, S100A9, GGCT, RALB, PLEKHF2, KNG1, GDI2, STIP1, PPIA, ACTR3, BLMH, PLEC, AP2M1, F2, FSCN1, ATP6V1B2, C9, ILF2, APOH, LGALS3, ERAP2, DDI2, TMED4, PSMD11, DLD, GAPDH, GPX1, RPL18, COL6A1, DNAJB11, HNRNPK, GALNT2, PTGDS, FGG, TIMP2, AHSA1, CCT7, RANBP1, SOD1, IDH2, ANXA3, PSMA4, SERPINC1, PRSS3, FBL, C1S, EFEMP2, PLPBP, RPL37A, CTSH, HADH, OLA1, EIF4H, ALDOA, TINAGL1, LGALS7, NUDT3, CKAP4, DCTN3, H1-5, CD59, RNASE4, ACTR2, HSP90B1, TCN2, KRT17, H1-4, TPM4, EIF5, RPL11, APP, FGB, CRTAC1, CTSZ, LTF, PAFAH1B1, ICAM1, NCCRP1, EIF3F, NPC2, ASAH1, ERP29, PFKL, IMPDH2, S100A10, PTPN6, ABCB9, RPL24, ACP1, MIF, ALAD, RPS11, RUVBL2, IGFBP3, SMAP2, CLSTN1, CTSC, OSTF1, PDCD4, C4A, APLP2, HARS1, SAA2, LCN2, C18orf63, EFHD2, EEF1D, PDLIM1, FURIN, HSPG2, UBA1, C4BPB, TSKU, ACAT1, WDR1, PDCD6IP, ETF1, LYN, CCT6A, DDX17, STMN1, FKBP2, YWHAE, ATIC, THBS1, RPS6, PIGR, CDH2, SEPTIN7, RNASE3, TUBA4A, TALDO1, COCH, PGD, TGM1, COPB2, RPS3, TLN1, LGALS1, RPL15, C4BPA, AARS1, RBP4, RPS8, TPM3, S100P, NAP1L4, IARS1, PPIC, SERPINA5, KRT6A, CD63, PCMT1, SKP1, ABCE1, HPX, DDX5, RAB18, A2M, CTSD, SNRPD2, GPNMB, QSOX1, CNN2, SH3GL1, XRCC5, FDCSP, FSTL1, ERO1A, RAB5C, KIF5B, SERPINB3, CAMP, RUVBL1, F10, RPL4, MFGE8, SH3GLB2, PCOLCE, ARF4, KRT8, SNX12, PSAP, AQP1, ROCK1, API5, ADD1, MATN2, KRT14, CNP, RAB3D, RPS13, HSD17B10, ASS1, RPS19, AGRN, S100A11, SELENBP1, PSME1, FUT8, INHBA, ATP6V1A, B3GNT7, PNP, CS, CYFIP1, KLKB1, RO60, DSG1, CSNK2B, YWHAG, PPIB, WASF2, VTA1, LSR, TIMP1, UGP2, ARHGDIB, F9, DNAJB1, TOLLIP, CYCS, CALU, EIF3A, FLOT1, ATP6V1E1, ANP32B, ERP44, C4B, GLIPR2, BST1, CFD, AFM, PRSS1, PRSS23, ANPEP, PA2G4, NPM1, UBE2M, GOT1, SNX2, AZU1, CHID1, LAMB2, PFN1, LACRT, ATRN, CP, ITIH2, MYADM, APCS, F11R, CPN2, KLK11, ARL1, VAT1, TARDBP, CAPZA2, NHERF1, PPME1, CARHSP1, DIAPH1, PKM, COPS4, MAN1A1, ZNF185, RPL6, AHSG, VIM, PYGB, ALB, MAN2A2, PARK7, NAXD, TGM3, IDE, HTRA1, PLIN3, PDIA3, IGFBP7, CRYAB, COL18A1, FLII, PKP1, SERPING1, NT5C2, HEXB, CCT8, LGALSL, ILF3, BCAP31, B3GAT3, CHMP4B, GRB2, AP2A2, KLK7, FBLN1, SPCS3, CMAS, MYO18A, NUCLEOLIN, BAG1, DIP2B, HEBP1, FH, GMPPB, PDGFC, PCBP1, NPEPPS, MSN, SEPTIN11, MAPRE1, EPRS1, FABP5, MMP9, AK2, SERPIND1, EFTUD2, TMSB4X, DDX6, RPN2, SNX6, PDGFA, FLNA, MIA, RPL23, PRPSAP2, CDC37, S100A7, RAB14, TOR3A, DSP, YWHAZ, CFI, LMAN2, CTSS, PSMD4, ANXA5, ANG, SELENOP, CUL3, ACP5, NSFL1C, GGH, APRT, PLG, HNRNPM, GCA, CD14, MGAT5, TMEM109, CTSV, SBDS, RNH1, NACA, TFRC, LRRC57, FGA, KRT13, AP2S1, VCP, HSPE1, RINT1, EIF3L, NAMPT, RPL10, RALY, CLINT1, ST6GAL1, SLC25A3, EEF1B2, PTPRS, SCAMP2, GPX4, S100A8, RPL3, RTCA, B2M, MSLN, TYMP, LSP1, TWF1, TAOK3, TAGLN2, CALR, APOB, GM2A, SERPINB1, GNPTG, RAD23B, PCYOX1, HRNR, APOD, KRT5, RPS20, SBSN, PEBP4, EPHB4, TXN, RPL23A, FARSB, SDF4, SSR4, C5, PTPRF, NME1, MNDA, PIP, RPL7A, MAN2A1, PHB2, TPP2, PLP2, GPI, SEPTIN2, AP2B1, CALML5, RTCB, IQGAP1, ADGRG6, LMNA, PURB, PSMA7, IGF2R, GNAI2, STK24, TGM2, APOE, AHCY, TPT1, NUCB1, RPL22, BZW1, P4HB, PODXL, CSTB, RPS16, ANXA2, BZW2, ST13, HSPA5, TWF2, AZGP1, CLU, PSMA3, RAB8B, PSMC1, EIF4B, SERPINA6, COL6A2, GSTO1, SNRPD3, DCXR, HNRNPC, C1QC, SERPINA7, B4GALT1, RAN, SERPINB12, C1RL, IGFBP6, PDLIM5, MANF, CTSF, RARS1, MDH2, SUB1, LRBA, HRG, ANXA6, DNM2, CAPZB, PRDX2, MPO, GSN, PMM2, JUP, CSK, HNRNPR, CLIC1, TBCB, PSMD7, DNAJB2, PPP1CA, PLXNB2, GYG1, CFL1, SND1, KRT9, SORT1, RPS2, PAK2, CSNK2A2, ENO1, DECR1, SARS1, RPL9, RPS15A, BPNT2, EHD3, HNRNPA2B1, PACSIN2, CPNE1, CUL5, RAB7A, F5, CTSB, DSC3, CTSG, CFB, PHB1, ATF6B, YWHAQ, SRP9, OAF, IPO7, EEF1G, LYZ, CAT, PDIA4, COPG1, TPI1, RPL5, FAM3C, ATP1A1, GSR, APOA4, SEC22B, CST6, RPS18, ACYP1, SERPINB9, JCHAIN, PRKDC, CCT4, YKT6, ATP5F1A, COPS2, CAPG, GC, APOA1, KRT18, PGRMC1, SERPINF1, DCTN2, CDH1, PLTP, CAB39, CARS1, CRYZ, AGFG1, APOL1, RPS6KA3, TUBA1C, HNRNPU, TCP1, LFNG, S100A4, SPARCL1, PPID, DGKA, CAPNS1, PICALM, HK1, ALDH9A1, RPL34, PTBP1, CHI3L1, RPL35, ELOB, SAR1A, LGMN, PSMC6, PPP3CA, DDX46, LCP1, EFNA1, SEPTIN9, CCT3, RAB11B, NONO, ADAM10, PDCD10, RPL14, PRKCD, SERPINA1, SNX1, GLUD1, PRDX1, RAB10, GSPT1, KIAA0319L, RPL38, AHNAK, HYOU1, AP1G1, ASPH, ADH5, OXSR1, SOD3, SDC4, KRT1, APEX1, KRAS, PAICS, CD9, SNX3, PGK1, RTN4RL1, EHD4, LYPLA1, MLEC, FMOD, RPL8, RPL32, AGT, CST3, RPS9, SERPINA4, C1orf116, TTR, RPL36, NBL1, GSTK1, APMAP, WDR44, PFKP, PRKCSH, HSPA9, ST3GAL6, GNAQ, FBLN5, PTPRJ, VASP, EIF4G2, SLPI, EIF2S1, PRDX6, CD55, CAND1, IFI16, STK4, YWHAB, MAN1A2, HNRNPL, IDH3A, EIF3K, ITIH4, PLCB3, SYK, VTN, RAB5B, TUBB, SAMHD1, RAB27B, RDX, BSG, YARS1, ATP6AP2, SFPQ, LGALS3BP, CLTC, SLC38A10, C8G, TF, KRT77, GET3, VCL, CD177, SET, RAB21, DSC2, PON3, PABPC1, ACTN4, TUBB4B, LAMP1, LRG1, PTGES3, PRDX5, CCS, CHMP2A, PSMD3, SQOR, SMU1, ARHGAP18, MARCKS, SLC44A2, GARS1, LCN1, NCKAP1, IST1, TPM1, HP, NAPA, MAPK14, ETFB, DSG2, TP53I3, PDIA5, HNRNPD, XYLT2, DPP4, CD2AP, VDAC1, CACYBP, CLEC3B, ANXA4, CASP14, ORM2, ABI1, ACTR1A, KRT6B, CCT5, DNM1L, RCN1, PEBP1, TGFBI, GLG1, SERPINA12, MYH9, DSTN, CLTB, SRPRA, TBCA, UBLCP1, ARPC2, ANXA1, CTTN, DCD, MB, ARG1, CORO1B, RACK1, IGFALS, CAST, PPP5C, EIF3E, TJP2, MAP4, FLG2, RPS12, APOM, EZR, CAPN1, KRT16, C2, GNAS, KRT80, SULF2, CMPK1, HBB, CORO1A, MOB2, AP3B1, CANX, CHAD, PCBP2, SYNCRIP, PPA1, ANXA11, NAGK, NARS1, PSME2, SERPINA3, RPL7, CFH, UBE2L3, PLS1, SORL1, DBNL, MGAT2

Column: Table6.xlsx-Nasal_up_DE-Gene_symbol
Genes (18): HLA-DPA1, PLD3, SELP, PTPRZ1, ITGA2, NDUFS3, RAB4A, VDAC1, DNASE2, MT-CO2, PODXL, KRT76, DMBT1, PSMD4, OSMR, GXYLT1, TARDBP, MYO15A

Column: Table7.xlsx-Plasma-Gene
Genes (230): NCF4, RPL15, SERPINB12, SCG3, CYP4X1, PTPRCAP, RPL8, COPA, ANKRD26, TMPO, APOA5, GDF15, SEPTIN9, EFTUD2, DLST, RPN2, SPCS3, SRP9, ATP5PO, SERPINB3, GMIP, PTPRC, ITGAL, RPL24, DDX17, CSTA, RPL4, MADCAM1, CEACAM8, SEC11A, GP1BB, DDX46, THY1, SEPTIN1, RTN4, HNRNPD, KRT80, LOX, RPS16, HSPD1, HNRNPU, RPL7A, SYNCRIP, HNRNPDL, PF4V1, KRT78, KRT6A, H1-4, SYPL1, PRSS2, SAMHD1, TRIM26, HNRNPA2B1, RPL3, NOP56, KRT14, RPL30, RPL5, XRCC5, PRPF8, KPNB1, CKAP4, PDGFA, LIPC, HRNR, ANP32B, DSC3, MACROH2A1, ELAVL1, TGFB1, RPS13, ECRG4, KRT18, NONO, RBBP4, PRPF19, ERGIC1, LAMA5, STK10, LGALS7, SUPT16H, RPL18, NDUFA2, DSP, RPL27, IL1RAP, ARHGEF1, PI3, GLUD1, KRT16, NCCRP1, RPL27A, SOD1, SET, RECK, LMNB1, S100A10, ITGA11, KRT5, RHAG, VAV1, JUP, GZMA, SCGB1D2, SOD3, EIF4H, MMP2, RPL32, SLC25A24, ABCC4, BTD, RPS19, MMRN1, AK2, TFRC, DSC1, DECR1, RPL11, KRT1, VIM, SMC1A, GM2A, GRN, CASP14, CBL, KRT9, HNRNPC, RPL10, KLK7, EFEMP2, ST3GAL6, SERPINB9, CDH5, ALDH2, HADHA, MMP1, POR, GDF2, CCN2, TRIM28, HSPA9, MSLN, RPS8, UQCRFS1, RPS9, SLPI, HNRNPK, PGRMC2, ACO2, ANXA2, TOP2B, PRF1, NUCLEOLIN, GSDMA, RNASE3, TARDBP, HP1BP3, SEPTIN11, UBLCP1, TRAM1, FBL, BPIFA1, DSG1, EIF4A3, PLIN1, SRSF1, HNRNPA3, HNRNPM, LTBP1, PLAU, ACAT1, TUFM, VWF, LSP1, RPL14, ARG1, CCL5, DSG2, OGDH, ANXA6, KRT86, PDGFD, THBS1, ATP5PD, MAN2A2, LAMB1, PRKDC, RPLP2, PDCD4, RPL23, TOR3A, NUDT3, RECQL, RPL7, UQCRC1, XRCC6, RTN3, TMEM109, FRZB, SDC4, CCN5, KRT13, RPS3, ADGRF5, RPS4X, TGM3, ELN, KRT6B, RPL34, KRT17, ETFA, PDE3A, BPIFB1, RPS15A, RPL13, RPL22, CAPZA2, SNX6, OLFML1, DOCK2, ANP32A, SNRPD3, GCG, SFPQ, ATP5MK, GSTK1, NDUFS1, RPL6, LOXL1, RPL37A

Column: Table7.xlsx-Tear-Gene
Genes (738): NEU1, RPL36, AGL, LOXL4, KRT9, RPL32, C16orf89, MMP7, NDRG1, RTCB, ACP3, ADD1, DARS1, RAB11B, SEC24C, PSMD2, NUCB1, KARS1, GSPT2, EIF2B4, DNAJB1, PRKCSH, ARFGAP2, SH3GL1, XYLT1, CAPZA1, IARS1, B3GNT3, EXOC1, HNRNPD, UFD1, PSMD7, RPL13, ALDH7A1, PLPBP, RAB27B, XYLT2, PA2G4, PYGB, NTPCR, ARFGEF2, SRSF3, SPTAN1, ARG1, LMAN1, YKT6, AP1M2, RAB13, RPS16, COPG1, MYBPC1, NCKAP1, TCP1, TANK, TWF2, ACAT1, UBLCP1, ACBD3, AGR2, RHOA, TACSTD2, KRT78, PSMB8, ATP1A1, DYNC1LI2, TPM1, DDX17, GALNT3, PPP2R5D, PDXDC1, ATP2B1, CTSB, SERPINA7, RPL18, RAP1A, CHST14, PAM, TPM4, EIF4G1, KIF13B, DAPP1, CFI, PPP3R1, PRKAG1, PSAP, RPL34, KRT17, ABI1, DGKA, YARS1, S100A11, FARSA, TWF1, IGFALS, PLOD1, RPL10A, GALNT5, SERPINA6, XRCC6, GPRC5B, BZW2, EIF3K, RPS14, MIA, PPP1CA, RPS25, RPS23, SCIN, SMU1, CAND1, TBC1D9B, CNN2, TIMP1, PLOD3, CD44, PAPSS1, HMGB3, OAS2, ARF4, DDX10, TUBB4B, SDF4, ALOX12B, EEF2, GLB1, EEA1, TOLLIP, TTLL12, GLUL, VPS35, EDN3, MIF, RPL7A, COPE, APEX1, HSPB1, ARCN1, SNX2, PPT1, ARPC3, CAPRIN1, RPL27, ACTR3, FAT1, SUMO2, SLIT3, B3GNT2, TAGLN2, MYOF, GALNT6, CDSN, RPS8, PDAP1, CCT4, PSMA3, DCTN1, DNAJC3, RPL14, PURA, P3H1, S100A10, CHID1, VAMP7, LSR, EIF4A1, PFKM, MOV10, RPS9, ARF6, AGFG1, STAT3, PLP2, PRSS1, TRIP6, RARRES1, CSE1L, PFKL, APOD, EEF1A1, PGM2, CRELD1, CAPZB, PSMA1, DDX1, PPIC, RUVBL1, RPL10, CALML3, EIF3I, RPS12, APPL1, PSMD8, WASHC4, NPEPL1, RAB5B, PPP2R5A, ZNF185, A1BG, ARHGEF12, GC, RPL11, SLC38A10, VAMP8, SCYL1, GOLM2, RO60, CAPNS2, EGFR, RPS18, PAFAH1B2, RPL28, EEFSEC, ARPC1B, ARPC4, NARS1, ARF5, ADH7, HNRNPA2B1, TNFSF10, TBC1D24, TPPP, NME1, TKT, KRT80, TG, COPG2, TPM3, RAB5C, LGALS3BP, RAN, CRTAC1, LRRFIP1, CAPN5, EIF4G2, ITGBL1, NPNT, EZR, RPS21, IPO7, ACTN4, THBS1, KRT72, MAP4, STAM2, CUTA, SMPD1, QPCT, NPC2, PSAT1, CRYAB, MMP9, GAS6, TATDN1, MAN2B2, RPLP0, PSMD4, RPL5, RRM2B, TUBA1C, PSMD3, WASHC3, SIL1, LYZ, ABCE1, PSMC1, COPZ1, CHST1, TMED4, LPO, LAMC1, ARPC5L, MAPRE1, SRP9, AP3M1, DDAH2, UBA2, EPB41L1, COPB2, MBTPS1, EIF3L, SEC23IP, KRT77, SERPINC1, KRT1, THOP1, GCN1, SCEL, CTNND1, MAN1A1, UBXN1, RPL23A, YBX3, TRAPPC4, ST3GAL4, XRCC5, ARHGAP1, RPS5, IQGAP1, ALDH3A1, PRR27, RAB7A, FAM3D, RPS28, FUT6, RPL19, YWHAQ, PLOD2, RPL21, RPL12, APOA1, GRK2, SPTBN2, PPM1L, OGA, PDE4DIP, CTSL, USO1, QSOX1, SERPINA1, CRK, HSPG2, PGRMC1, SERPINF2, NAP1L4, ARSA, AP2S1, NME3, TPPP3, F5, POFUT4, TTC17, GRN, KRT2, KIF5B, EIF3A, DBNL, NAPG, PABPC1, B3GALNT1, DPYSL3, RPS11, DKK4, ANXA4, DRG2, LMNB1, GGH, VCP, LAMB2, ANP32B, OS9, SBNO1, QTRT1, VPS29, RAB2A, GAPDH, HMGCS1, AGT, KRT14, LRRC47, GLA, ARL8B, RPL6, FAH, MIA3, HNRNPK, APOL1, USP9X, CNN3, RPS7, HK1, TALDO1, KRT16, HDLBP, PACSIN2, AP1S1, KRT10, KPNB1, FLNB, INHBA, SAA4, FBL, CCL28, CLUH, ATP6V1G1, RPL9, OLFM4, RBBP9, PITPNB, PRSS22, B3GAT3, APOF, DSP, HTRA1, MARS1, CTNNB1, STK38, FLG2, TPD52L1, SEC23A, AHSA1, HSP90AA1, NACA, ADGRV1, DYNC1H1, MEAK7, CLTC, TMEM109, COL6A1, RPL3, ATP13A4, CDH2, TCN1, FKBP3, EIF4A3, SEC31A, ADAM9, IGSF10, CRABP2, CPD, SNX3, RPS13, RAB14, ANP32A, APOA4, PRSS3, LCN1, LARS1, SIAE, NAT1, QARS1, UBE2V1, OAF, ADISSP, AZU1, UGGT2, ANG, DDX23, RPS2, MYL6, GPNMB, RACK1, ANGPT1, NIBAN2, YWHAZ, PSMC5, RPS3, RCC2, CST3, EIF3F, PSMD5, RPL22, NT5C2, CLCA4, ST6GALNAC6, CXCL17, DDX6, CTNNA1, FABP5, EEF1D, DAZAP1, PDLIM5, CNP, ELANE, RPS15, LTBP1, GNAS, GMPS, TINAGL1, GDF5, PACS1, RPS19, EPRS1, EIF3E, FMOD, SAMHD1, PDGFC, KRT6B, EEF1G, NCK2, DNM2, DIPK2A, SMAP2, CRISP2, BCAS1, PSMB3, COPA, COCH, CCT8, HYOU1, PSMB7, FAM3B, NEB, NDST1, PURB, TMA7, MYH9, CCT5, ACTR2, SF3B1, SET, LGALS8, GNPDA1, PRDX4, QNG1, CCT7, CFD, DDX39B, SFN, LRATD2, SEC23B, DSG1, IFT25, CTSH, PTMS, GPX3, PDLIM1, TNFAIP8, RPSA, TPP1, SEPTIN7, ANO1, SEMA3G, AP1B1, DDX3X, UBE2K, HSPBP1, SHTN1, TUBB6, APCS, PTPRF, CRIP2, PTBP1, CEACAM7, HNRNPA1, TUBA4A, RARS1, PCBP2, FUBP1, MYO1D, RPL24, CCT2, NUCLEOLIN, HEXB, CLINT1, GSTT1, CLIC4, GCNT2, ELAVL1, IL18, RPLP2, ADAM15, DCPS, SERBP1, RPL29, SWAP70, TUBB, PDCD10, DAG1, GLCE, EHD4, TRIM29, KRT6A, C1QTNF1, SGSH, PRR4, ZG16B, ENO1, COPB1, EEF1B2, ARPC2, DDOST, PDIA5, LANCL1, DPP7, RAB25, ATP1B1, CTTN, FLII, RPL31, B4GAT1, FAM3C, ALDOB, RUVBL2, ORM1, CDH1, G3BP1, CHI3L2, PRELP, AZGP1, LGMN, HRNR, RPS6, RPL23, UNC45A, CAPN1, RPS4X, ST13, SEPTIN2, PRKAA1, NTN4, AHSG, RAB10, CEACAM5, ANXA8L1, EIF5, CCT6A, GLTP, SSB, NAA15, AGO1, SSH3, SAR1A, AHNAK, POF1B, VWA1, APOM, CANT1, KNG1, MVK, EVPL, RPS10, KRT85, VPS26A, RAB18, PSME1, FAM20A, PRKDC, LRRC57, SCAMP2, PPL, LCN2, RPL17, MGAT2, RPL38, MVP, RPL35, FURIN, SND1, UBE2D3, TRAP1, MATN4, DNM1L, EIF3G, ATP6AP2, PSMD11, NADSYN1, SLK, YWHAE, RNASET2, SERPINA3, MYO15B, COL6A2, ALB, PARP9, DHX15, SNX5, TGFB2, LRP11, ANXA2, ARL1, SEPTIN9, ARL3, ATF6B, SLIT1, CNOT12, ADD3, GBF1, MGAT5, HAT1, DMBT1, NUDCD1, RPL4, KRT5, EIF3D, TMOD3, PCBP1, MGP, HDHD2, GPRC5A, PSMD13, HNRNPA0, COL9A3, PLA2R1, HSPA13, LDHB, RPS3A, PON1, TPT1, NQO1, HDGF, HS6ST3, CTSF, B4GALT4, NUCB2, SMPDL3A, EIF3H, SULF2, PPP3CA, EHD3, PSMA5, LRBA, DGKB, DSC1, SYNCRIP, TUBB2A, WASF2, RPS15A, RPL8, RPS20, RTCA, AP2A1, MED27, TGM3, NAGLU, SMG8, XDH, PPP1R12A, HGS, CTSG, XPO7, RPL30, NEBL, TAX1BP1, SFRP1, CA2, AP1G1, RPS6KA3, SERPIND1, MYH14, CTSZ, TPD52L2, FASN, VSNL1, EIF3B, BZW1, PFKP, FBLN5, B3GNT7

Column: Table7.xlsx-Nasal-Gene
Genes (166): MYO15A, OSMR, GPNMB, CGN, EFHD2, SERPINB10, SERPINB1, HDHD2, DMBT1, SMAP2, CORO6, NDUFS3, PSMG3, FN1, H1-10, PARP9, DNAJC8, FKBP1A, COX6A1, KPNA3, ATP6V1D, DCD, PLLP, CYRIB, MDK, PADI2, ERMAP, ACTN4, CRISP3, CYBA, EIF3D, SHROOM3, PRPSAP1, PPP1R7, FAM171A1, NT5DC1, HIP1, GSTM2, GXYLT1, SNRPE, HLA-DPA1, SFRP1, PODXL, ECI1, EHD1, CHP1, SUGT1, NCF4, RPL35, BPIFB4, IGFBP6, RPS21, ANP32A, ARHGEF6, VIM, MUC1, TEX264, EHD3, CAMP, CADM4, FAM237B, ANKRD35, SH3KBP1, NKIRAS2, CAB39L, PAK1, HP1BP3, PGLYRP3, BPIFA2, PPP1R12A, TKT, ANP32E, PTMS, RPL37A, VCL, CA1, COPS4, RHOG, CNPY2, ARPC5, WFDC2, GPI, MT-CO2, RSU1, CTPS1, RAB4A, GANAB, SRP14, SLC25A24, MYBPC2, MIF, CAPRIN1, ISLR, MYO1F, PYGL, NMI, SELP, FRRS1, ACTN1, HSPA6, PDCD10, DNER, PRTN3, PDS5B, SNCA, PLP2, RETN, TPM3, PTPRZ1, SEMG1, HK3, EPB41L2, WDHD1, ACO1, USP15, SYNJ2BP, PTPN6, SLPI, UTRN, MMP9, GRB2, PKHD1L1, MSRA, SF3A3, DDT, KRT76, ARL6IP5, PRR27, ANXA13, FERMT3, PLD3, VDAC1, CUL5, SCGB1D2, HBD, PSMD4, SPTAN1, PCMT1, EFCAB5, LCP1, GBE1, GP2, ATRN, PAK2, BRICD5, GCA, DDAH1, ITGA2, TMOD3, SNX1, EIF4G2, SNRPA1, BPI, DNASE2, ATP5PB, MAPKAPK3, ABCF1, SUSD2, RINT1, ANXA1, TARDBP, MAPK3, TAF15, NUCKS1, BICDL2, PGLYRP1
